Paper: PMC8626230 (part 2 of 2)
Gene lists read by software from the paper's tables and supplementary files (Rummagene). Names were converted to human gene symbols, whatever the organism studied; row order is not kept.

Column: mmc5.xlsx-2-Unnamed_1
Caption: (TLR)-7/-8, for comparison. We observed distinct responses to 3p-hpRNA, R848, and SARS-CoV-2 (Figure 6B; **Table S5**)  Table S5. Cluster-specific marker gene lists from the scRNA-seq analysis, related to Figures 6 and S6
Genes (29): IFIT3, SLAMF8, MMP9, CD9, MRC1, IFIT1, IFI6, CAPG, CCL4, IL6, CD84, CD163, ISG15, TNFSF10, POU2F2, IL1B, LCP1, GLUL, IFITM3, CCL4L2, CMKLR1, ADAP2, NRP1, CCL3L1, CCL3, MERTK, TGFBI, S100A6, LYZ

Column: mmc5.xlsx-2-Unnamed_2
Genes (29): NRP1, GLUL, IFIT3, CCL3, CCL3L3, MRC1, MMP9, POU2F2, TGFBI, IFITM3, CCL4L2, ADAP2, SLAMF8, IL1B, CD163, LCP1, CD9, CAPG, LYZ, S100A6, ISG15, IFI6, MERTK, IL6, IFIT1, CCL4, CD84, TNFSF10, CMKLR1

Column: mmc3.xlsx-3-Unnamed_3
Caption: axis and published transcriptional signatures of COVID-19-associated monocytes/macrophages (cluster names and reference studies indicated; **Table S3**)  Table S3. scRNA-seq analysis parameters and reference gene sets, related to Figures 2, 3, 6, S2, S3, and S6
Genes (1603): RND3, TNF, VAT1, SCP2, ATP5PF, CHCHD10, CARD16, SLC1A3, H3-3A, GALM, CDC73, RPL21, TTYH3, PNPLA2, KYNU, PHPT1, CD81, TMEM176B, HSD3B7, ANXA1, APLP2, RAB20, MCOLN1, PPP4R2, SERPINB6, SLC43A3, GPX3, FAM89A, PIGP, CD93, GM2A, FNDC3B, ADAP2, CKAP4, PTAFR, ENPP4, CGAS, ATP5MF, IL7R, CIRSR, IFI44, CDC42EP2, H1-0, RAB8B, PLAUR, AQP9, HMGN3, RPL26, LPL, CEBPD, HPGD, EMP3, MSN, EHD4, MYOF, HMGB1, POMP, DECR1, FCGR3B, BLVRB, NDUFB2, TRIM22, POLR2L, ATP6V1F, TPM4, HBEGF, SCARB2, MCL1, ALDH1A1, INSIG1, MNDA, GPRIN3, IRF1, FXYD5, COLGALT1, RPL36, FKBP4, RTCB, DNPH1, SDC2, MYL6, LILRA2, ARF1, RIN2, PEBP1, RUMY1, NFKB1, SEMA4A, TRAFD1, REL, GRN, RPL34, RABGAP1L, HESX1, RBPJ, NDUFB8, RPL35A, BEX4, SHOC2, DICER1, APOBEC3A, SYNGR2, ARL5B, USP18, DYNLT1, ACOT13, ZYX, RPS25, HLA-DPA1, DMXL2, ACOT9, IFIT3, RPL29, C6orf62, AIM2, TALDO1, TAP1, SUMF2, APOL1, DHX58, NMI, CYTH4, FGL2, RPL11, RBP7, CITED2, ACOD1, IFI35, RPL32, TNFRSF1A, GTF2H5, ITM2B, CD274, DUT, LITAF, C1orf54, PHLDA1, SLC20A1, CD163, CYFIP1, ALDH2, CLU, ARHGAP18, WTAP, EIF3K, SOD1, LDHA, UGCG, CFLAR, BTG2, CYSLTR1, CAPG, FRMD4A, YBX1, NDUFC2, FCER1G, GNS, ZFP36, PSTPIP2, ARL6IP4, GMPR, DST, NDUFB1, MT1M, ATP6V1B2, GOLGA4, ATP10A, ZC3HAV1, PPP1R15A, SLC30A1, NAMPT, FN1, CHI3L1, RPS6, SSB, HLA-DRB5, LGALS3BP, SERTAD1, RPS15A, HADH, CMTM3, GSDME, LAPTM5, S100A11, SLC7A7, CALM1, HNRNPH1, CST7, JAK1, MAP3K8, LY6E, LY86, GLIPR2, INHBA, PPDPF, CD151, KCNMA1, LILRB3, SP100, HSPB1, TNS1, CCDC186, BST2, UQCRQ, CCL23, GPX1, SH3BGRL, GIMAP4, BAG1, CIAO2A, HPSE, SH3BP2, AKAP13, VMO1, MYO1G, NAGK, DNAJC15, AKR1C3, SLC25A37, SEC61B, TNIP3, RSL24D1, PHLDA2, PKM, LSAMP, SFPQ, MT1X, APIP, WSB1, HSPA1B, ALCAM, PSMA2, XRN1, BHLHE40, SCD, PLAAT4, ARL6IP1, DNAJA4, TCF7L2, C2, PPIB, CKLF, CBX3, CD302, PABPC1, TRIM25, LCP2, G0S2, VASP, RPL15, C1orf162, APOL6, RASSF5, KARS1, HEXB, MMP19, ERP29, UBE2S, COMT, ZBTB43, FERMT3, PDIA4, PNPLA6, BRI3, NPL, SMCO4, CAPN2, DNAJB1, ETV7, ACSL1, TNFAIP2, HES4, IRS2, RTP4, UBR4, UQCRB, SHFL, UCP2, ANPEP, CD63, ELF1, HNRNPA3, ZFP36L1, NDUFA1, PPARG, LDHB, UQCR11, GOLIM4, LAMTOR4, ITPR2, CCL3L1, CH25H, ARRDC3, OSCAR, PPIC, RPL41, SPI1, BAZ1A, BASP1, OTUD1, ACP5, BLVRA, SAMHD1, CRYBB1, RNH1, F13A1, MOV10, OLR1, ADAM8, GCHFR, SFTPB, COTL1, PFDN5, AXL, SEPTIN11, NECTIN2, SERPINB2, SIGLEC10, DPH3, TAGAP, RPS11, DDX60, ELOB, RNASE6, ITGB1, RHBDF2, RNF145, FOSL2, ATP5MG, HMGN2, IFITM3, PTPRE, ARF6, CSF2RA, TDRD7, HLA-DMB, TANK, BACH1, TMSB4X, ATP6V0D2, TBC1D4, CCL2, TIMP1, PDK4, RBMX, MRAS, SLC36A1, CYSTM1, MPEG1, SVIL, BAX, RPL18A, AKR1A1, HINT2, EEF2, TNNI2, ABHD2, NUCB1, KCNN4, IDH1, ITGB1BP1, TIMP2, TANC2, MT-ND2, NEU1, OAS2, CARD19, HRH2, SELL, RMDN3, ARPC3, BHLHE41, PSMA6, BCL6, ALOX5AP, MACROH2A1, UGP2, ANXA2, WIPF1, ELOC, ACTG1, KLF10, PFKFB3, SDS, COX8A, ABHD12, PRDX5, CXCL9, DPYSL2, CD69, CD99, PSMB8, MT2A, FABP5, SDC3, PLEC, CCRL2, PLEKHO1, VKORC1, TRIB1, MT-ND4L, EIF3E, MT-ND4, DAB2, ABCA1, COX7A2L, NFKBIA, HSPA1A, RPL35, OSBPL1A, AOAH, NBN, ADAR, FOSB, SECTM1, RB1, NRP2, LAG3, PELI1, S100A10, THBS1, CPM, IDO1, CUTA, RACK1, ZFAND2A, SAMD4A, H2AZ1, B4GALT5, B3GNT7, ATP2A2, MAF, HNRNPA1, FKBP5, TASL, LPCAT2, MRPL55, JPT1, ARL2, RBM47, LIMD2, PGK1, CHP1, RPS13, MTHFD2, TXN, FHL1, C1orf56, GNA13, TPT1, ZNF385A, MXD1, POR, RELA, SLC16A10, LASP1, RPS23, TPM3, ARHGDIA, CCNI, RPL38, TSPO, IGF2R, CREG1, HSP90B1, TGOLN2, CD55, MFSD1, CTSZ, MT-ND1, GBP5, AMIGO2, IER3, N4BP1, S100A8, TCEAL8, CNBP, MEF2A, ID2, YWHAZ, RPS17, LAIR1, RPS27L, UPP1, NUP62, PARP12, GPNMB, LRRFIP1, ATF4, SMIM30, NAPA, SLFN5, HS3ST1, KRAS, MDM2, MFSD12, CASP4, PLA2G7, LMO2, TCEAL4, PARP9, SERPINB1, HSPA8, CSTA, B3GNT2, C3AR1, PHLDA3, PCGF5, PTPRC, RBP4, SIRPA, RAP2B, RAB31, ARPC1B, TSPAN4, TOR1B, SLCO2B1, TXNDC17, ATP6AP2, DNAJC1, NFKB2, P2RX4, JAK3, SFT2D2, NENF, GCA, ATP5PO, JUN, RSAD2, NME2, SIGLEC1, ELL2, DUSP1, FIS1, SPHK1, HTRA4, ATF3, ADA2, C1QC, CFP, SHKBP1, ADAM17, TNFSF13B, SPN, WARS1, FAM177A1, FPR3, SAMD9L, GNAI2, HM13, APOC1, AGPAT2, MT-CO2, KDM6B, CLEC5A, FUS, LILRB1, RGL1, CSF3R, SOAT1, ZNF638, PLD3, MT-ND6, MGST3, VIL1, LAMTOR5, EIF5B, GABARAP, UQCRH, HCLS1, SPP1, HERC5, HLA-DQA2, MT-ND3, GADD45B, DENND1B, FNIP2, LRP1, RPS4X, MGLL, CCR1, TNFSF13, RNF138, CTSH, CMTM6, H2AC19, LILRA6, SQOR, CD46, RAB13, MCEMP1, LSM6, VSIG4, ARL4A, RPS3, NLRC5, CNP, AGTRAP, SIDT2, EIF3F, HLA-DRB1, C5AR1, GABARAPL1, SCIMP, TMEM70, FCGRT, MOB1A, RNF213, RTF1, RPS27, VAMP5, DRAP1, IFITM1, METRNL, AZI2, CRIP1, RPL31, PNRC1, LILRB2, DENND5A, ACOT7, RPL39, PRDX1, CPVL, ITGB2, KIAA0040, MT-ATP6, CXXC5, SAT2, TMEM50A, DYNLL1, HEXA, UBE2J1, RILPL2, LEPROTL1, CTSK, CSF2RB, RPS14, MIER1, MPC2, HSH2D, UBC, RPS28, S100A13, NCEH1, ANXA5, IL3RA, DNASE2, EFHD2, TNFAIP6, SOD2, IFIT5, NUP214, MZT2B, SIRPB1, ZFP36L2, ATP6V1H, HMOX1, ATP5ME, NCF1, RNF13, DDX60L, RHOH, TREM1, ITGAM, SLC2A3, CAP1, TMEM37, STAC, TYMP, SFTPC, ARL8B, CD47, CACYBP, MGAT1, ATP6V1A, UBB, FBP1, PRAM1, CMKLR1, PSAP, AP2S1, SELENOM, CHD1, MRPL41, SCCPDH, CSF1, SDSL, C19orf38, CNPY2, TNIP1, HS3ST2, SLAMF7, PID1, NABP1, UBE2Z, TBC1D10C, RGS2, MRPL23, PPT1, IL10RA, CYB5R3, RAC1, SLC16A3, TUBA1B, ATP6V0D1, CCL20, A2M, SQSTM1, IER5, EREG, SNRPB2, MARCO, ARLN, NICOL1, TXNIP, RBBP6, LEP, SLIRP, PARP10, TMEM14C, APBB1IP, SCARB1, HIGD1A, FCGR2A, COX4I1, RELB, COXFA4L3, LGMN, ARFGAP3, GMFG, GAA, RRAGC, KHDRBS1, GAS6, MARCKSL1, KLF2, EVI2B, KPNB1, APOL2, UBE2D1, ATOX1, DPEP2, OAZ1, CSRNP1, NAIP, RPL22, TGFB1, ETHE1, CTSL, PSMB10, CYP27A1, CEBPB, RNF149, FMN1, PMP22, RPS19, IFI6, VCAN, LACTB, KLF6, LIMS1, FLNA, RHOC, IL1B, FCN1, QPCT, RPS29, ATP5IF1, MRPL33, FAM20C, IFITM2, RESF1, CD4, EIF4A2, NR4A1, COX7C, TBXAS1, CDKN1A, CTSB, PPM1K, CDS2, VIM, FKBP15, N4BP2L2, HAVCR2, RPS16, CCL8, ADGRE5, H2AC6, VSIR, CMPK2, EIF4B, NCF2, CHIT1, COLEC12, SPAG9, PSME2, MT-CO3, CIB1, CETN2, ALK, IFI16, APP, ATP5MC3, HLA-DPB1, DMAC1, CALM3, SLPI, TMA7, CASP1, ADTRP, GPX4, LRPAP1, STAT1, NACA, ATP5MC2, HERPUD1, SFTPA1, AP1B1, LIPA, RPL23A, SAMD9, TRPV2, PHF11, CCDC88A, SCPEP1, PCBP1, MME, HSPE1, PGD, LY96, DBI, CCL18, DDX3X, NT5C3A, PATL1, CD83, CLEC10A, AGRP, CTSA, TLN1, CCNL1, NDUFB7, TSC22D3, IRF2, LST1, TLR4, GNG5, CALHM6, CBR1, SAT1, HIVEP2, BMP2K, SIVA1, UBASH3B, GSTO1, EMP1, RPS7, AHR, CFD, RPL3, TRAPPC6A, BBLN, RALA, RPL27, CKS2, SP110, HLA-DRA, CCL3, DNAJA1, MPP1, PRSS21, ECHDC1, CDC42EP3, HLA-DMA, STX11, FFAR4, GSDMA, SPATS2L, RPL19, RAB5IF, RPL24, MERTK, AHNAK, MT-CYB, TAGLN2, ASAH1, STAT2, NEDD8, CXCL2, MRPL1, CYRIB, TCF4, NPM1, LYN, TNFSF12, SYK, OGFR, CES1, SLA, MYD88, ACTR3, TM4SF19, MLPH, GSDMD, FCGR1A, HIF1A, SRGAP2, RPL14, FGR, ISG15, CST3, RNASEK, RPL10, YWHAH, H3-3B, LAT2, RPL7A, RPL37, CD74, CLEC7A, TMEM123, RNF144B, CALR, PPP2R2A, MRPS21, IFI30, CHMP4A, TMBIM6, S100A9, C1orf122, TMEM176A, MAP3K7CL, ITGA4, CCL7, NR1H3, PDIA3, RPL10A, TAP2, MS4A4A, PLXDC2, CAMP, HAMP, SKP1, RPL12, CHMP3, PLPP3, ACTN1, NMB, SORT1, SOCS3, RPL6, CD53, PPP1R18, CTSW, HMGA1, ARPC5, SRP14, USP15, HINT1, GLMP, LGALS3, GNPTG, PDXK, RPL23, HLA-DQA1, IL27, TAPBP, TMBIM4, ITGA5, ATG3, DDAH2, RPS20, FMNL1, CIMAP1B, ST8SIA4, LPAR6, C1QB, LCP1, HSD17B11, MIF, SRGN, ATP13A3, LAP3, ADAM9, SPRED1, SEC61G, AKAP9, DSTN, ALDOA, EPHX1, RPL8, RNF130, MACF1, IFIT2, ZNG1B, NDUFS5, STAT3, FTL, PPA1, PLSCR1, CXCR4, CD37, JMJD1C, RHBDD2, CXCL11, HERC6, BAG3, UBA52, CALU, PRKACB, NADK, DDIT3, COX5B, MGMT, ERBIN, MIDN, OTOA, TENT5A, ZCCHC2, CALCOCO2, OAS1, SERPING1, LAMTOR1, OAS3, SLC38A2, P2RX7, SLC31A2, MX1, MGST1, CYBB, RPSA, RPL36A, EML4, SNX2, MX2, PIM1, FCHO2, DAZAP2, PDE4B, GLIPR1, TMT1B, DRAM1, RPLP2, RAPGEF2, ISCU, HNRNPLL, CHURC1, NDUFA11, CYBA, MT1F, MT-ND5, IL1R2, AIF1, CD59, NEXN, NPC2, LIMA1, CD68, ITGAX, LSP1, SUB1, SLC39A8, RABGGTB, IER3IP1, PSMB9, PLTP, MBOAT7, EEF1A1, IGFBP2, HPGDS, IL13RA1, JUNB, KCNJ5, TYROBP, CXCL16, MT-ATP8, RPS2, ATP2B1, MS4A6A, IFIH1, SH3GLB1, ME2, ENO1, PYCARD, TMEM230, OTOF, JAK2, UBE2D3, RPS9, NDUFA13, FCGR3A, ALOX5, CAT, CPE, CXCL10, SAP30, FBXO6, RPS27A, HSPA6, NDUFA7, PLK3, EIF2AK2, S100A12, PNPT1, TREM2, HCST, FPR1, TET2, PLAAT3, ASGR1, ATP6V1G1, ATP6V0B, ATF5, IL4I1, MMP9, MDH1, SARAF, TSTD1, RPS3A, GPD1, PDIA6, FLOT1, GLRX, IRF7, CD9, IL17RA, SLC25A6, HNMT, HIPK2, MYADM, PSMA4, CNDP2, RPL9, MRC1, CORO1A, TNFSF10, SERF2, MGST2, NDUFA2, CCL4, CALM2, MSR1, AP2A2, FAU, HSPH1, RNF19B, LMNB1, MT-CO1, TNFRSF1B, RETN, PTMS, RPL13, SLC29A3, RPL37A, POLR2I, GLDN, ASCL2, ATP5PD, TOMM7, TCIRG1, FOLR2, AKR1B1, APOL3, CD38, PTTG1IP, AP2M1, TNS3, RASAL2, KLF4, SLC29A1, SMDT1, ISG20, FOS, FDFT1, RNASE1, NHSL2, PIM3, JAML, RBCK1, GTF2B, RUBCN, ARHGAP27, ATP6V0C, NLRP3, AREG, CLTC, RPS24, SMAP2, NFE2L2, CLDN7, NUB1, PSMA7, RPS5, SPARC, PECAM1, SLC11A1, PRCP, MICOS13, GPATCH11, IL6, FABP4, MT1H, TMSB10, SLAMF8, OASL, ARL6IP5, RASSF4, NR4A2, FLT1, HSPA5, DCXR, ATP5F1E, IQGAP2, RPS10, NUCKS1, SPINT2, RPS12, MMD, DDX18, NDUFAF8, MEF2C, SLC25A28, OSBPL8, ADISSP, STMN1, PLEK, PPP4C, ALAS1, STXBP2, NBDY, RNASE2, ETS2, STIP1, RHOB, CD14, H2AJ, EVI2A, GBP2, IER2, NRROS, MAN2B1, ATP1B3, BSG, MYL12A, RPL4, PTPMT1, CHST11, GASK1B, SIGLEC15, ICAM1, EIF3H, TGM2, DDIT4, CSF1R, SEMA4D, HLA-A, TAF1D, IL6R, BCL2A1, RPL5, UBE2B, BCAT1, KCTD12, ZFAND5, GAPDH, POLR2K, ANXA2R, TCN2, HLA-DQB1, IL15RA, ANKRD22, FAM162A, PFN1, PARP14, IGF1, ZEB2, SLC2A6, TSLIG1, EIF3L, RGS1, WASF2, PET100, RASGEF1B, ARHGDIB, SERPINH1, CD300E, NUPR1, IFIT1, ARRDC4, SLC3A2, BCAP31, CLEC12A, LGALS1, PPIF, UTRN, CD48, HNRNPF, UBE2L6, PLBD1, RPS4Y1, MT1G, GCH1, CTSC, AMFR, ATP5MC1, ADGRE2, ARID4B, ACP2, C1QA, CAPZB, SERPINB9, PRELID1, TNFAIP3, PTGER2, S100A6, AKIRIN2, GPR183, DUSP2, RPL7, LTA4H, COPS9, RPL17, HDDC2, TLR2, HMGN1, MMP14, RPL36AL, SGTB, GRB2, MAML2, APOBEC3B, STOM, EMILIN2, CD52, SPPL2A, DSE, GSTP1, PDLIM1, EVL, TOP1, SH3BGRL3, PNP, DUSP6, BID, CD36, KRTCAP2, LGALS9, MACC1, FUCA1, SLC43A2, GYPC, HSP90AB1, GSN, CD84, CD86, RRBP1, PAG1, FABP3, ARID5B, CCL4L2, CXCL8, SSR4, MS4A6E, ACO1, GNB4, RPS8, CYB5A, FOLR3, HLA-C, GLUL, LILRB4, ANAPC16, ATP1B1, PTPN6, FPR2, POU2F2, GPR84, PCOLCE2, PDCD4, PIK3AP1, EZR, GBP1, MARCKS, HP, NFKBIZ, UFC1, COMMD6, RTN3, CLIC1, SLC26A11, MS4A7, EPSTI1, CTNNB1, LHFPL2, AP1S2, MTIF3, TKT, DYSF, LYZ, ACOT2, LMNA, DOCK8, APOE, CSTB, BCL3, SH2B2, CTSD, HSBP1, MMP7, PILRA, PLAC8, RHOA, LYSMD2, RGS10, AP5B1, QSOX1, SGK1, FKBP1A, LILRA5, ANXA4, ABCG1, EGR2, XAF1, OPN3, RHOG, SPTLC2, HNRNPDL, COX6C, GPR137B, MREG, MAFB, HLA-B, FCGR2B, TMED2, TGM1, ICAM3, SNX6, CLTA, MTPN, SDCBP, KRT10, PLXND1, ZNF331, SAMSN1, ATP5MJ, NPC1, IKBKE, TUBA1C, DOK2, UNC93B1, RGCC, SMIM3, HNRNPM, RIPOR2, RPL27A, HELZ2, SMPDL3A, ACTB, SEC11A, CFL1, HSP90AA1, B2M, NIBAN2, KLF3, ZFYVE16, MCUB, DOP1B, DTX3L, AQP3, RIPK2, RENBP, MICOS10, RPL13A, FCF1, LAMP1, CLEC4E, FRMD4B, RPS18, EIF4G2, LAMP2, RBMS1, VAMP8, ST3GAL5, SNX10, CD276, SLC40A1, DUSP5, HLA-E, KIAA0930, FDX1, HCK, CD44, POLD4, ARID5A, STK17B, EEF1G, CDC42, RPLP0, JUND, SRGAP2C, IFI44L, ECH1, NOP53, SOCS1, TBCA, RAB11FIP1, BTG1, CCL13, GNB2, DEK, STAB1, TIFA, SLC15A3, RPS15, NOP10, SELENOP, CCR5, PEA15, NINJ1, SRSF2, LAMTOR2, P4HB, NCOA7, APOC2, SCGB3A1, OLFML2B, TPP1, NR4A3, ATP6AP1, HSPD1, FTH1, FFAR2, VEGFA, ZNF267, TAOK1, LIMK2, ETV6, OPTN, PLIN2, CD72, ADAMTSL4, PSMB3, CHMP1B, RAB24, COXFA4, FYB1, RIGI, COX14, IGSF6, CYP1B1, ACADVL, TUBA1A, ZNG1E, SERPINA1, MT1E, IFNGR2, GIMAP7, GBP4, LYAR, GRINA, ARRB2, GPCPD1, GPBP1, ENG, IL1RN, S100A4, KAT8, ADM, GK, TSPAN3, SLC8A1, ARL4C, TGFBI, CREM, DEFB1, PRKCB, TFEC, MATK, THEMIS2, CHORDC1, TRAF1, SMCHD1, CXCL3, MRPS6, EEF1B2, NAP1L1, PML, RPLP1, EWSR1, ESRRA, PSENEN, ZBP1, TFRC, ABHD5, UBALD2, TMEM59, VMP1, IFI27, CTSS, SLC7A8, ZNFX1
